Gene lists read by software from the paper's tables and supplementary files (Rummagene). Names were converted to human gene symbols, whatever the organism studied; row order is not kept.

Genes (9): NEK6, TNFSF13B, UGP2, FXYD6, WARS1, WTAP, MGAT1, SHISA5, PSMA6
Column: mmc1.xlsx-Table_S7_RT-qPCR_Validation-Unnamed_1
Caption: Supplemental Tables S1–S9

Paper: PMC8191339 (part 3 of 3)
